Paper: PMC10744189
Source: Rummagene, which extracts columns of genes from supplementary tables. Genes are given as human symbols even where the study used another organism, and not in the table's order.

Column: jcdd-10-00494.nxml--Mammalian_Transcription_Factor
Caption: contribute to vertebrate SHF development to test the overall hypothesis. Along these lines, in **Table 1**  Mammalian SHF transcription factors and their Drosophila orthologs. Shown is a non-exhaustive list of differentially enriched transcription factors of the mammalian second heart field along with their Drosophila counterparts. Mouse SHF transcription factors were identified in Xiong et al. [92] using single-cell transcriptomics, and results were finalized using the R package Seurat. Orthologs were identified at http://www.flyrnai.org/diopt (accessed on 5 December 2023) [122], which collates ortholog predictions from a number of online tools. The DIOPT scores indicated show the number of algorithms that predict a gene–pair relationship out of a total of 24 algorithmsIsl1KDM5AWDHD1SMARCC1GLI3TBX1MIER1ARID4BPRDM1E2F3TRP53SALL4TGIF1TCF21LITAFIRX5Zfp445ZFP606ZFP710Zfp57
Genes (15): LITAF SMARCC1 ARID4B KDM5A E2F3 SALL4 MIER1 TP53 TGIF1 WDHD1 GLI3 PRDM1 IRX5 TBX1 TCF21
